Paper: PMC10103035
Source: Rummagene, which extracts columns of genes from supplementary tables. Genes are given as human symbols even where the study used another organism, and not in the table's order.

Column: 41420_2023_1411_MOESM4_ESM.docx-3-Description
Caption: hairpin RNAs (shRNAs). Lentiviral particles were generated by transfection of 293 T cells with PLKO.**1**  Supplementary Tables
Genes (12): CIRBP, FLNA, FUS, HNRNPM, HRNR, HSPA1L, IGF2BP3, MTREX, PTBP1, SRSF2, TXN, ZCCHC8

Column: 41420_2023_1411_MOESM4_ESM.docx-4-Gene_name
Caption: hairpin RNAs (shRNAs). Lentiviral particles were generated by transfection of 293 T cells with PLKO.**1**  Supplementary Tables
Genes (43): A1CF, ANKHD1, BOLL, CELF1, CELF4, CELF5, CELF6, CNOT4, CPEB1, CPEB2, CPEB4, DAZ3, DAZAP1, EIF4G2, ELAVL4, ENOX1, ESRP1, ESRP2, EWSR1, FMR1, FUBP1, FUBP3, FUS, FXR1, FXR2, G3BP2, HNRNPA0, HNRNPA1, HNRNPA1L2, HNRNPA2B1, HNRNPC, HNRNPCL1, HNRNPD, HNRNPDL, HNRNPF, HNRNPH1, HNRNPH2, HNRNPK, HNRNPL, HNRNPLL, HNRNPM, HNRNPU, IGF2BP1

Column: 41420_2023_1411_MOESM4_ESM.docx-4-Gene_name_1
Caption: hairpin RNAs (shRNAs). Lentiviral particles were generated by transfection of 293 T cells with PLKO.**1**  Supplementary Tables
Genes (44): IGF2BP2, IGF2BP3, ILF2, KHDRBS1, KHDRBS2, KHDRBS3, KHSRP, LIN28A, MATR3, MBNL1, MSI1, NOVA1, NUP42, PABPC1, PABPC3, PABPC4, PABPC5, PABPN1, PABPN1L, PCBP1, PCBP2, PCBP3, PCBP4, PPRC1, PRR3, PTBP1, PTBP3, PUF60, PUM1, PUM2, QKI, RALY, RBFOX1, RBFOX2, RBFOX3, RBM15B, RBM22, RBM23, RBM24, RBM25, RBM28, RBM3, RBM38, RBM4

Column: 41420_2023_1411_MOESM4_ESM.docx-4-Gene_name_2
Caption: hairpin RNAs (shRNAs). Lentiviral particles were generated by transfection of 293 T cells with PLKO.**1**  Supplementary Tables
Genes (44): RBM41, RBM42, RBM45, RBM46, RBM47, RBM4B, RBM5, RBM6, RBM8A, RBMS1, RBMS2, RBMS3, RC3H1, SAMD4A, SART3, SF1, SFPQ, SNRNP70, SNRPA, SRSF1, SRSF10, SRSF11, SRSF2, SRSF4, SRSF5, SRSF7, SRSF8, SRSF9, TAF15, TARDBP, TIA1, TRA2A, TRNAU1AP, TUT1, U2AF2, UNK, YBX1, YBX2, ZC3H10, ZC3H14, ZCRB1, ZFP36, ZNF326, ZNF638
